Paper: PMC10155229
Source: Rummagene, which extracts columns of genes from supplementary tables. Genes are given as human symbols even where the study used another organism, and not in the table's order.

Column: giad026_supplemental_file.docx-3-TF
Caption: target genes, we employ the framework of TEPIC2 [25] and DYNAMITE [25] (feature comparison **Supplementary Table S1**)  Click here for additional data file
Genes (247): AHR, AIRE, ARID3A, ARID5A, ARNT, ARNT2, ATF1, ATF2, ATF3, BACH1, BARX2, BATF, BCL6, BHLHE40, BMAL1, BRCA1, CBFB, CDC5L, CEBPA, CEBPB, CEBPD, CEBPG, CEBPZ, CLOCK, CREB1, CREM, CTCF, CUX1, CXXC1, DBP, DLX3, E2F1, E2F2, E2F3, E2F4, E2F5, E2F6, E2F7, E4F1, EBF1, EGR1, EGR2, EGR3, ELF1, ELF3, ELF5, ELK1, ELK3, ELK4, EPAS1, ERG, ESR1, ESRRB, ETS1, ETS2, ETV4, ETV5, ETV6, FLI1, FOS, FOSB, FOSL2, FOXA1, FOXA3, FOXC1, FOXI1, FOXJ2, FOXM1, FOXO1, FOXO3, FOXO4, FOXP2, FOXP3, FOXQ1, FUBP1, GABPA, GATA2, GATA3, GATA6, GFI1, GLI1, GLI2, GLI3, GLIS3, GMEB1, HAND1, HBP1, HES1, HEY2, HIC1, HIF1A, HINFP, HLF, HLTF, HMGA1, HNF1A, HOXA5, HOXB4, HOXD9, HSF1, HSF2, IKZF1, IRF1, IRF2, IRF3, IRF7, IRF9, JUN, JUNB, JUND, KLF1, KLF15, KLF3, KLF4, KLF6, KLF8, LEF1, LYL1, MAF, MAFB, MAFG, MAZ, MBD2, MECOM, MECP2, MEF2A, MEF2C, MEF2D, MEIS1, MEIS2, MITF, MSX2, MTF1, MXI1, MYB, MYC, MYCN, NFAT5, NFATC3, NFATC4, NFE2, NFE2L1, NFIB, NFIL3, NFKB1, NFKB2, NFYB, NFYC, NR1D1, NR1D2, NR1H2, NR1H3, NR1H4, NR2C1, NR2C2, NR2E3, NR2F2, NR2F6, NR3C2, NR4A1, NR4A2, NR5A2, NR6A1, NRF1, OVOL1, PBX1, PBX2, PBX3, PPARD, PPARG, PRDM1, PRRX1, PRRX2, PURA, RARB, RBPJ, REL, RELB, REST, RFX1, RFX2, RFX3, RORA, RORC, RREB1, RUNX1, RUNX2, RUNX3, RXRA, RXRB, RXRG, SHOX2, SMAD1, SMAD2, SMAD3, SMAD4, SNAI1, SNAI2, SOX10, SOX13, SOX17, SOX18, SOX4, SOX5, SOX6, SOX9, SP2, SP3, SP4, SPIB, SREBF2, STAT1, STAT3, STAT4, STAT5A, STAT6, TBP, TBX2, TBX3, TCF12, TCF3, TCF4, TCF7, TEAD1, TEAD3, TEAD4, TEF, TFAP2A, TFAP2B, TFAP2C, TFCP2, TFDP1, TFE3, TFEB, TGIF1, TP53, TP73, USF1, USF2, VDR, XBP1, ZBTB17, ZBTB6, ZBTB7A, ZEB1, ZFHX3, ZFX
